Gene lists read by software from the paper's tables and supplementary files (Rummagene). Names were converted to human gene symbols, whatever the organism studied; row order is not kept.

Genes (13): AHSG ALB IDH1 CALR TF GSN VCL HSP90B1 SERPINA1 APOA1 MYL12A TPM3 PEBP1
Column: 40104_2018_244_MOESM7_ESM.docx-0-Derived_HUGO
Caption: acute-phase response (Table 3). The complete list of proteins is given in Additional file **7**  Proteins in adipose tissue affected by age in a different manner according to fetus genotype. (DOCX 32 kb)

Genes (44): GSN STMN1 PDHB FABP3 PRDX6 GALK1 PHB1 CLIC1 PCMT1 GALM CTSD ST13 LDHB AKR1B1 CFL1 FSCN1 TPM3 ALDH9A1 LGALS1 ATP5F1B ANXA2 HSPD1 PFDN2 ANXA4 TUBB CLEC3B TUBA1B ACADS PRDX1 CRKL ALDOC HSPA1B PURA VCL PTGR2 ARHGDIA ACTB MYL12A CCT5 PDIA6 HSPA8 MDH1 FABP4 ABHD14B
Column: 40104_2018_244_MOESM5_ESM.docx-0-Derived_HUGO
Caption: of the protein spots (d 110 vs. d 90) are detailed in Additional file **5**  Proteins showing a differential abundance in adipose tissue with developmental age. (DOCX 42 kb)

Genes (23): NME1 ALDOC ALB FABP3 GSN FABP4 SPTAN1 ARHGDIA PDIA3 VIM CAPZB HSPA1B ANXA2 TF PFDN2 PDIA6 TUBGCP2 PRDX6 ABHD14B CSTB MYL12A CLIC1 MYL6
Column: 40104_2018_244_MOESM6_ESM.docx-0-Derived_HUGO
Caption: to differ between the two gestational stages. Supporting information is provided in Additional file **6**  Proteins showing a differential abundance in adipose tissue according to fetus genotype. (DOCX 96 kb)

Genes (12): ALDOC PRDX6 SREBF1 PPIA HPRT1 MLXIPL PPARG FASN CEBPA ARHGDIA FABP4 FABP3
Column: 40104_2018_244_MOESM3_ESM.docx-0-Gene_symbol
Caption: lipogenesis, and well-known transcriptional regulators of adipogenesis and lipid metabolism. Gene primers (Additional file **3**)  Primers for target gene expression by qPCR. (DOCX 30 kb)

Paper: PMC5881184
